Paper: PMC11634995
Gene lists read by software from the paper's tables and supplementary files (Rummagene). Names were converted to human gene symbols, whatever the organism studied; row order is not kept.

Column: mmc10.xlsx-Sheet1-Wingo_et_al
Genes (1339): HSPA4, CORO1B, IDE, BICD2, SLC1A2, FAHD2A, APOB, RPS4X, RPL10, CACNA2D3, STX1B, COQ10B, ITSN1, BRSK1, RTKN, HADH, TMA7, CYP46A1, RBMX, VWA5A, PEG10, PNCK, FOLR2, KCNIP2, KLC2, EIF3G, FHIT, CAVIN1, RRBP1, MRPL58, SEMA4C, PCDH1, ZPR1, CSMD2, MEPCE, ACSL1, GCLM, CBX5, KDM5C, UBXN7, VPS4A, CCDC136, FXR2, NOP56, KIAA0513, POLR2G, HSPA4L, CDC42EP4, ABI2, WDFY3, RTN4, LSAMP, ENOPH1, GC, SLC30A9, ERICH3, ATP5F1A, LSM2, MLIP, RAPH1, DEK, SQSTM1, EIF4A1, SHISA4, HSP90AB1, CADM3, ABCF2-H2BK1, GNAO1, RANBP3, GK, KRT222, NMNAT3, IGSF21, MYO1C, KCNA2, EIF1AX, HACD2, CRPPA, DYNC1I2, CIRBP, EIF2S3B, GLUD1, OLA1, LGALS1, FIP1L1, ELAVL3, H2BC21, CISD1, TEX2, ATXN2L, CACNA1A, SPARCL1, NEK7, DNER, FABP3, CAMK2G, SERPINB9, AS3MT, MARCKSL1, FASN, TPPP3, FIBP, SLC25A6, KNG1, KNTC1, RAB35, COA7, PMPCA, LSM7, CA8, CFDP1, ARHGAP23, DSTN, PLS3, UBA6, STXBP3, FBLL1, TBCB, DOC2A, CAMSAP2, MGARP, SNX30, NME1-NME2, CCT3, INPP5J, GAD1, TCEA1, TUFM, CAMKK1, NRP2, SFXN1, PVALB, ZDHHC20, IDI1, CLDN5, STAC2, PHF2, GNG13, EZR, FDXR, TXNIP, UBA1, MLF2, DRG2, MAPT, CEP170B, EIF4G3, GAMT, ATP13A1, ANXA4, ALYREF, MAT2A, ESAM, CHMP4B, TMEM94, UQCRC2, SLC44A1, CD81, SHOC2, EEF1A2, BSG, STK38L, SYNCRIP, CAB39L, PFAS, GIGYF2, AIF1, ATXN10, CELF1, NELL2, MYL9, IPO5, CORO1A, GNB2, SPP1, SYNPO, CAPN7, HSP90B1, GTF2B, MTFR1L, CNDP1, ROBO2, IDH1, SLC12A2, SEC14L2, PACSIN2, PGP, PITPNB, DGKQ, MYO5A, EIF4G1, VAPB, GOLM2, PHB2, TTC39C, SNAP25, CACNA2D2, NEFH, LETMD1, PPP2R5B, STOM, FBL, FAM120A, EFR3A, MAOA, PPP1R12A, MOBP, NACC1, PNN, RHOB, SF3B3, MCCC1, BLTP1, MACROH2A2, FUS, C2CD2, LINGO1, ACOT13, GRM3, YTHDF2, MTSS2, IRGQ, GATD1, TRIM46, NUDC, CDYL2, TGFBI, MRPL43, DDOST, SCD, CYB5R2, TMED1, PLEC, PUDP, SAMHD1, GJA1, CCDC51, GSTA4, NUDCD2, ATOX1, MEGF9, CYP27A1, ZC2HC1A, MARK1, RENBP, PRX, RTL8C, GNA12, CSMD1, ETFDH, DNAJB6, MOSPD2, LIN7C, BTF3L4, MLEC, BEGAIN, PRKCSH, CAVIN2, ANXA6, SACS, NAA25, EHD2, CYFIP2, LGALS3, MPP2, RWDD1, SYT13, NRXN2, CRYZL1, RGS20, SH3PXD2B, PRKCG, SDC2, RASA1, MRPL49, RBM3, HS2ST1, PRKCD, MEGF8, ACTR3B, MRPL19, SPARC, GPT2, DGKG, TUBB3, UBE3A, UPF2, OXCT1, C2CD2L, HTRA2, MTOR, SNX18, PSMC5, DDX1, DNPEP, ITPK1, DMWD, BSDC1, RPLP2, PBLD, FKBP3, MRPL17, ARHGAP44, PRKG1, RPS23, NOP58, CTH, TTC39B, TTYH1, SSBP3, AJM1, ENO1, GRIPAP1, FERMT2, DMXL1, EXOC8, HHATL, SUMO1, RPS6KC1, SEC14L1, RHOC, CCDC88A, MAP2K6, SEPTIN5, BCS1L, HAPLN2, TUBA8, LRRC47, SRGAP2, CSK, TIMM44, TNPO1, IL6ST, PPP1R13B, PLCL2, HNRNPU, ARHGEF10L, MAP7, DGKZ, SPTBN1, CNN3, MYH10, SAR1B, PAF1, RASAL2, FH, RIPOR1, ATP2B1, HNRNPR, PA2G4, FABP6, SIPA1L3, VPS41, IGSF9B, ACVR2A, PRKAR2A, EPB41L4B, HADHA, SPR, PRDX3, VPS35, DHX30, TOMM70, AKAP17A, EXOC2, APRT, PHB1, PPP1CA, KIAA1191, MCRIP1, C1orf52, SRI, SDHB, APOA2, LAMTOR3, ME1, MAT2B, ADD2, PPP4R4, HERC4, SMS, DCUN1D1, ALDH5A1, LRP1B, FAM107A, ATP5F1B, MVB12B, DPP9, SUMO4, SNAP23, C1QC, GNA14, LONP1, NCS1, ICAM5, RTCB, DPY19L3, SAFB2, PROS1, HADHB, APOA1, DGKA, CHN2, CAP2, KBTBD11, MRPL44, BRSK2, CLVS1, AKAP5, PRCP, RETREG2, TINAGL1, PNP, TCF25, NLN, SOS2, PDE1A, ATP2B3, SEMA7A, H2AZ2, MAGI3, EIF6, EIF2B2, ARPP19, TRIM36, BIN1, APOC3, CELF5, VPS13A, PCYT2, APOC1, TIGAR, CHCHD4, IGLL5, MBP, VPS13C, GBE1, PHYHIP, LRIG1, MACO1, UBR2, CADM2, RTRAF, PACSIN1, SH3GLB1, MICAL3, TNXB, CA5B, LASP1, AIF1L, MAP9, CTBP1, PTPRE, RYR2, CSNK1E, ASPH, TBC1D13, NCK2, RRAGA, SULT4A1, ISOC1, BORCS8, EDC4, RPS3A, SCN3B, MSRA, RGS6, CAB39, EIF2B3, SLC9A1, PTGR3, RCAN2, MCTS1, FHL2, EML2, EPHX1, ZC3H15, MLYCD, GDPD5, C15orf40, ZMPSTE24, CYLD, CAND1, CAMKMT, CD9, PRRC2C, HAPLN1, RAB3B, SMIM18, ACSS2, HSPA1B, CARMIL1, TXNDC5, MSRB2, POLR2I, CCDC43, DLAT, LCMT1, MAGED2, DCAF6, TMEM63C, FAM81A, ARPC5L, APEH, RHBDD2, GLIPR2, KCNIP4, HIBCH, PREPL, EIF2S1, CPNE7, RCN2, USP10, ARHGEF7, C1QB, ST13, UQCC1, MAPK3, EPN1, TSPAN9, ARHGDIA, CLPTM1, KPNA5, CNTNAP2, WDR1, PARS2, TOLLIP, MRPL40, DCLK2, ENPP6, UBAP2L, CNTN2, EARS2, ADCY1, TTPAL, RAB13, STX4, FGF12, SEH1L, PPP6R3, ATP2B4, TMOD1, CKAP5, DDX3X, DYNLT1, MRPL54, VAT1, PANK2, PAM16, MFSD6, DNAJA1, HMGN2, SHTN1, ARFGEF1, MACROD1, ANO6, AQP4, GRB2, CA2, CLASP1, TPD52L1, RPS6KA2, AFM, NAV1, CTNNA2, LIPE, HK1, IDH3A, GRK6, ATL3, CUL1, CUL3, BCAT2, SNRPC, GGA3, HSPB8, SLC9A6, TNS1, RPL11, FN1, STK11, PCSK2, DNAJA2, SLC2A1, DNAJC6, ADI1, CEP41, DLGAP4, PSMD11, CPNE3, CPNE2, MAP4, DNAAF9, PGD, NDUFB4, STAM, RPL18, ACTN4, EFHD1, TTC9, ERICH5, UNC119B, IBA57, CAMK2D, EPHB3, CABP1, CARHSP1, FGFR1OP2, ABCB1, PLCH1, LIMCH1, TAGLN3, CALD1, SYTL2, EFHD2, GAP43, GGH, PDHB, AKR1B1, CSMD3, RPIA, KNDC1, SYNM, SNU13, CAPG, EGLN1, PCCB, LTA4H, SELENOH, RPA1, CLIC4, EHD1, HABP4, WIPI2, PELO, SORCS2, CHMP2A, DDX6, COBL, SLC43A3, EIF5B, HNRNPA2B1, USP7, DRG1, OGA, GANAB, FKBP4, USP9X, NUDT3, A1BG, PRDX6, MCCC2, PSD3, CDC42EP1, ATP5F1D, TBXAS1, MAPRE1, HSPA12B, SERPINF1, SQOR, INPP5A, TST, IDH3G, PSMC1, PAK3, KIF5A, FNTA, OGDH, DKK3, PYGB, LRRC59, CRIP2, RASGRP2, DPP8, UFD1, DLST, MRPL11, ABHD16A, SARDH, NRAS, MDH2, PDE4D, HMGCL, FABP5, ABCD2, SKP1, ITPKB, DBN1, SLC1A4, MYLK, EXOC5, GMPR2, RABAC1, ATXN2, LRRTM2, OGDHL, GTPBP6, ERO1A, BAG5, NRBP2, PRMT2, SEC22B, XRCC6, ACSL4, KIF2A, LETM1, DOCK10, USP9Y, SRSF3, BSCL2, THTPA, PIP5K1C, EPB41L2, DNM1L, NMT1, PYGM, MRPL3, SDC3, APOE, SRP54, CP, SDHA, SMCR8, COASY, HSPB1, ACLY, NDEL1, MT3, PDAP1, PSMC2, ATAT1, PCCA, PIN4, STMN2, THYN1, CALB1, HNRNPH1, TSC22D1, SYT7, SPART, GPRIN3, SLC39A14, PTEN, PCNP, GRK3, SLC16A1, PIPOX, FAM114A1, OCIAD2, DPP6, DLG4, APBA2, CLNS1A, RRAGB, CAMSAP3, HBS1L, HSPBP1, NHERF1, ATRN, CAV1, VBP1, ASMTL, RTN3, SYAP1, TSG101, NFKBIB, MELTF, KRAS, MAP2, RAC1, SUMO2, AHNAK2, PDE1B, PLP1, GOLPH3, TM9SF2, SAA4, EPDR1, F2, L2HGDH, KLC1, SEL1L, LRRC57, PITPNM3, REPS2, CACNB2, NRXN1, ITIH1, SERBP1, PKIA, GALK1, SERPING1, TLE5, DLG3, RAB6B, USP5, IGBP1, AP1B1, M6PR, USP19, SCG3, CFAP418, FSD1L, VAT1L, PMM1, SLC6A12, NCAN, ATP5ME, GOLGA3, CENPP, NRXN3, DCPH1, TUT7, LAMP5, GNG7, HNRNPDL, HSPA2, KIF5C, NIPSNAP2, ACY1, SENP8, SLC8A1, USO1, FAM47E-STBD1, CLASP2, EIF1AY, USP47, RMDN1, AAMP, ITPKA, DOCK9, GATM, RAB33B, GNL1, CPNE5, IL1RAPL1, MAGI1, HSPD1, SLC25A20, LARP1, SNTB1, R3HDM2, ANKRD28, CLIC5, SYNGAP1, CKB, WDR47, PPP1R9B, RLBP1, DNAJB14, ZZEF1, FBXO41, CYRIB, HECTD1, AIDA, GLTP, GBP1, GGA1, CELF6, CYB5R1, CHGA, MTDH, NOAZFP, GPM6A, ELAVL1, STIP1, HSDL2, SHISA7, HEPACAM, STON2, GNAZ, MOXD1, PLXNC1, UFC1, NEFM, EIF4H, SNX4, PPM1H, NNT, AMD1, RAB37, QNG1, AMPD2, TMEM245, PIK3R1, DIRAS2, RAP1GAP, MAP6, EDNRB, MPP7, SEC61A1, NFIX, ABCB10, EEPD1, L1CAM, ATP2B2, TSPAN15, ZFYVE19, NONO, GPC5, PFKM, UTRN, APOC2, GRAMD4, PRKCB, PPFIA4, NSDHL, ATP5PD, CHM, RCC1, CLU, SERPINB1, TPI1, FBXO21, MRPL41, FXYD7, PRAF2, PDLIM1, BZW1, GOLGA4, PCDHGC3, PITPNM2, SLMAP, PTAR1, NCDN, DDX3Y, PCBP2, MIEN1, LDHA, ARHGEF9, HMGCS1, GNB5, F11R, KANK3, UCHL1, BMERB1, IDH3B, SLC15A2, HYOU1, PODXL, MAP7D1, ATAD3A, GRIK3, TRIM2, GPCPD1, NUCB1, RAB15, EIF2S2, FCER1G, SCAMP4, EIF2S3, OTUD7B, LYPLA1, PDE4B, OTUB1, COL12A1, PITRM1, PIK3CA, ANXA3, CAST, KIAA1217, STX2, UBE2L6, ARF6, AP2A2, TMEM181, TXLNG, ETFA, PTK2B, ATP2C1, FGF1, MTMR2, NEFL, BCAS1, INSR, AKT3, SPEN, PKM, STARD10, PRDX1, PSMD4, CALU, ATPAF1, PPP3CA, RALGAPA1, ELMO1, CTSZ, ITPR2, IDS, XRCC5, LAMA1, EXOC3, TANC2, KIF5B, SCCPDH, LZTS3, CKMT1B, MACROH2A1, AMER2, DIAPH1, GLG1, LGI1, SLC2A12, PDHA1, SRPK2, ACAT1, KLHL5, CORO6, SYMPK, RASGRF2, TRMT10C, SNPH, NUDT8, EPB41, PLPPR4, RNF123, SEPTIN7, GPC4, RBBP7, GNG12, RAB4B, SRXN1, JUN, DST, PSME3IP1, SPTB, GRSF1, HOOK3, MCU, SFXN5, SRM, PRRT2, GNB1, NLGN4X, PSMD13, KCNA1, SORL1, TSTD1, CARTPT, ARL3, NDRG3, MYO1E, RDX, ANK1, BAG3, ARFGAP1, PFKFB2, VWA1, DMTN, EDF1, PPP1R3G, DYNC1LI2, NAP1L5, STRN, PLXNA1, SRGAP1, CHI3L1, RMND1, RGS14, SGCD, PTPN11, EPB41L3, ADAM17, S100B, VCAN, PIANP, EIF4G2, TAP2, ATG3, HAAO, TOP1, DTX3, MACF1, LAMTOR2, DGKB, SH3GL3, ALDH7A1, TPM2, CPE, MTCH1, DLD, ITIH3, AK1, FASTKD5, UBA5, MTMR10, LMTK1, PTPRU, NME3, SLC2A5, NPEPPS, CTNNB1, RAB3GAP2, CLIC2, LMO7, SRP68, SUCLA2, NOLC1, SUPT16H, ADAM11, PI16, RBBP6, GABRA3, OPHN1, PTPRC, HNRNPAB, ADSL, TNFRSF21, ADSS2, DOCK3, PARP1, SCN1A, PC, GJB6, FRY, MAG, NLRX1, SMCHD1, MRPL37, ECHDC1, TF, CDV3, PLCB3, MRPL16, AHNAK, SUMO3, PSD, NCAM2, NENF, HMGB2, DDX5, COX18, JUNB, ANP32A, UBLCP1, TUB, SLC25A22, AK2, MSN, GPD1, ATG4B, FMR1, DCAF7, MDH1, MRPL15, HNRNPH3, CSNK2B, PIN1, HAX1, LRTM2, CHMP6, SRPRA, RPS4Y1, SRC, ELOVL1, SEPTIN4, STT3B, LIMD2, ACAT2, DPYSL2, FKBP5, KTN1, ACSF3, PIGT, EIF2B5, TSPO, FLNB, SGPL1, PRMT5, TAP1, ECHDC3, BCL2L2, PDLIM4, PIK3CB, C1QA, UPF1, MAP7D2, SV2B, TAX1BP3, RRS1, HDGF, GBP2, ADGRB2, CDH11, RNASE1, CA14, TXNRD1, SUCLG1, NLGN4Y, SCARB2, ERLEC1, FAHD1, NCOA7, RPL15, KCNA4, TAOK2, ATP5F1C, MBOAT7, LGALS8, ALDH6A1, PRDX5, COL6A6, RCN1, CDK16, GSKIP, DYNC1LI1, CBX1, GDPD1, PEX19, CHUK, PON1, WDR13, DOCK1, PTPRF, PCNA, MAP2K2, AK3, FAF1, FRMD5, FBXO2, RPL19, H1-10, NINJ2, DAAM1, IQCB1, F13A1, TMEM132A, VSIR, MCF2L, SYT3, MIF, FBXO7, OXR1, CADM4, RAB5A, SERPINF2, PNPT1, OSBPL8, PTPRN, BBOX1, EPHB6, ALCAM, PLEKHO1, CD99, BPNT2, SRSF5, ABCF1, ARL15, SRSF1, CNOT12, BCAM, VLDLR, CMAS, UQCRFS1, CAP1, CDC37, ACSL6, AHSG, RPS9, NAA15, HMGB3, ASAH1, OLFM3, ITIH2, CABLES1, GMDS, TOMM22, TRPM3, LRRC4C, MVP, CTNND1, CSDE1, RAB8A, PTPRT, PRRC1, MPST, AP1S1, GNAI2, HIBADH, ARPC1B, CACNA1B, CTBP2, KCNB1, CRABP1, KIF27, ADAM22, DOCK5, HOPX, GPSM1, MYO1B, NDUFAF2, ARHGEF2, ME3, HSP90AA1, ABCB7, ALAD, KCNAB2, LRP2, GOLGB1, LAMB1, SLC38A1, ETFB, PAFAH1B1, CAPN1, GAB1, AKT1, ADAM10, DNAJC30, C2CD5, H1-3, PECAM1, SEPTIN2, SIPA1L1, ATP1A3, TP53I3, TPD52L2, NEMF, DDX28, ERMN, ARRB2, CFL1, SF3B2, RPL7, JPT1, CLUH, S100A16, SPTLC2, TRIM25, HNRNPC, EEA1, ANLN, NUDCD3, EMC1, CACNG8, PSMD2, MTARC1, CD38, SERPINC1, CD34
